Paper: PMC13550464
Gene lists read by software from the paper's tables and supplementary files (Rummagene). Names were converted to human gene symbols, whatever the organism studied; row order is not kept.

Column: 41467_2026_76046_MOESM3_ESM.xlsx-634_All_Regulations-Unnamed_1
Genes (543): FGF18 PDE9A PTEN FOS DHX57 PAN3 ZBTB25 IFIT1 MCL1 SGK1 KLF6 RBM28 PPRC1 IFT122 IPCEF1 YTHDF2 TBX20 THAP3 IRF2BPL PEAR1 ZNF426 ZNF618 TOB2 SMG9 RBM43 LETM2 TXNRD1 PHLDA1 AHDC1 DNA2 ZNF445 MEGF9 RECQL AP3B1 YPEL2 C8orf58 ZNF319 SCFD2 EEF2 CGN IFRD1 NEDD9 ZNF251 BMF GEMIN4 RASA2 DDIT3 FBXO42 CYGB NAXD SACK1G PASK MAGEC1 PITX2 SASH1 EFTUD2 RRM1 WHAMM DYNC1H1 ATG14 MTHFD2 LTO1 UTP3 NDEL1 HMGA2 GPT2 IKZF5 SOWAHC DUSP14 ISL1 DTX4 C22orf39 ELF1 KMT5C CBFA2T2 PNRC1 H2AC11 NAB2 GCC1 MITF LIAS SLC25A38 C19orf44 SERTAD1 HK2 ZNF606 BRF2 BCL2L15 PABPC4 NOM1 TMEM102 RBM12 ZNF691 PSMD1 ZP3 SLC24A1 KBTBD2 ERRFI1 KLLN KCTD14 SYNPO RBM12B TIGD2 DDB1 PHKA2 DLX3 MAP3K9 ZNF639 MAP3K14 ACACB MED17 ZNF620 TMCC1 ATXN7L1 COX10 UTP14A ELL ICOSLG PADI1 HSP90AB1 PRX DNAJA1 EHD1 ZNF419 ZNF562 NFIL3 NUP153 PPTC7 PDGFB BBC3 SKIC2 ZNF184 DUSP6 ARL4C ECD ZNF517 TCAF1 TRIB3 ZNF211 CEP85 SOCS3 PRR5L VCP HDAC7 SAFB RBM15 ZBED3 PRPF3 RCHY1 BCOR TSC22D2 TOMM40L BDNF NBPF3 RWDD2B ZSCAN32 BICD2 KRCC1 SLC1A4 CEBPG MORN4 INTS4 TMEM167B THRAP3 NUDT18 JDP2 ARFRP1 SMAD5 DUSP5 KLF9 LIPH SLC34A2 ANKRD1 SEC23IP ZNF821 RNF20 TBC1D2 ZBTB7A SUGP2 HS3ST6 NHSL1 CDC42EP2 CLCF1 CTNNA1 CSKMT KIFAP3 UBOX5 AP4B1 HSD17B4 PPCDC PFKFB3 PAG1 TRUB1 CLDN4 NABP1 HIC2 SESN3 EGR2 ARID3B TRAK2 E2F3 CSRNP1 KIAA0040 ZNF786 TNFRSF10D COX19 KCTD7 C1orf74 SOD3 PARS2 STC2 HNRNPU ANKRD35 XBP1 GTPBP4 C19orf25 ZNF699 IL21R RBMS1 PIK3IP1 PHF12 LURAP1L UBQLN2 C1orf116 DNM3 NUP133 CORO7 NBPF1 COPG1 FUT1 PRMT7 RNF182 POLR2M RRS1 AMD1 TSLIG3A MSN RHOB ULK2 NASP WASHC2C HMOX1 NEURL3 EGR1 ABL2 EPM2AIP1 VAMP4 ZNF331 NOP16 C5AR1 KRT18 NUPR1 KCTD2 ZBED2 JUNB POLR1C ARL4D DDX31 DUSP1 FZD2 OTX1 FAM120B EIF1AD PMAIP1 MYEOV PPP1R15A E2F2 TLNRD1 CTNNB1 FUBP1 CGGBP1 URB2 RGS2 CHAC1 PLCG2 APOL6 JMJD6 ZBTB14 PLK2 NOCT ZNF554 MTRFR GARRE1 SPRY1 ZNF2 KIFC1 GRPEL2 MAP2K3 WDR3 ZNF30 MOCS1 DDX24 SYNGR3 ANXA2R HSPA2 FGF21 CDK5RAP2 POLR2B MDM4 EIF5 DTX2 EIF4E CCDC174 POU6F1 ZFP36 PDP2 DDX5 RNF122 POLR1G INTS3 FGD6 HS6ST1 ID3 ZNF773 CCNJL NKRF EFNA3 PWP2 ADM2 LCP1 ELF3 CDPF1 KLF10 TJP2 MRTFA FBXO32 ERCC5 ZNF181 FOSL1 PRKAB2 PHLDA2 ZSWIM6 LIF DHX15 GAPVD1 SEPSECS EXOSC10 CCNA1 ZFAND2A AUNIP HTT LIMCH1 HINT3 SMAD7 HMGXB3 ZSWIM3 PHOSPHO1 KANK2 TRIB1 SPRY4 INKA2 ATOSB BYSL MTHFD1L TMEM79 CYFIP1 CEP19 POP1 COPB2 PNP UTP25 CCND1 NIP7 WDR75 FAM107B SYNJ2 DDX11 XDH SPRED2 USP43 DDIT4 RBM6 DCLRE1C FRMD4B RIN2 MAT2A MYC ZBTB10 PBX4 BCL10 JADE1 MFHAS1 LIMK2 IER2 XRN2 SGF29 ZKSCAN4 BCAR1 PIK3C3 LRRC8D TUBB4B BLTP3A WSB1 OSR2 MACF1 NUP107 FHIP2A XRCC5 SESN2 SPRY2 FLII EZR H3C4 PIP5K1A MAFF HSPA8 ZNF425 TBC1D8 RNF144B KLHL9 MAGEE1 CDK19 ZNRF3 CSTF3 PCF11 OSGIN1 MKRN2 SRRM1 MAD2L1BP PANK4 HPS6 TSHZ1 ZNF133 BAG6 TIFA ZNF799 KIF20A HDAC9 GFOD1 ETV5 CEBPB ZSWIM4 MVP IER3 CHKA MED31 FAM53B FAM167A DUSP4 INHBE TIMM8A PLK3 DDX17 TNK1 CSRNP2 PLEKHF2 IL1A RAB33B UBAP2 EPHA2 FHL2 ARHGEF5 TEX19 ZKSCAN8 CREB5 HERPUD1 SLC43A1 CTH WDR6 HES2 CHRNB1 RNF146 GART CXorf38 ULBP1 TXNIP FAM110C GSE1 FOXA2 ZNF555 TRIM21 HNRNPA1L2 CSNK1G1 SPSB2 PRAG1 ZKSCAN2 DPYD PHACTR2 H1-0 SFPQ PFKM ZNF584 SF3B3 ZNF436 NPEPPS DGKD MATR3 SALL1 ZFTA ZNF443 RHOU VIM TSC22D1 SNPH ZFP36L1 RGS16 INAVA RBMXL1 GAK MTHFD1 MFSD2A RUNX1 AP2B1 ATF7IP2 CARD6 ZSCAN29 RASSF9 ZNF391 KIF21A ZNF780A VPS13B MAFG BAG3 ELP2 PARD6G WEE1 SOX2 ASB7 TSEN15 TIMM29 SH3RF1 PABPC1 EPB41L2 TEF UBAP2L TSC22D3 ARRDC3 IFT38 MIDN SCN4A GPR3 TFB2M TSSK6 CBX4 CRYBG2 DDX3X YRDC TTF2 MAP1S C12orf76 NCCRP1 ILDR1 RNF41

Column: 41467_2026_76046_MOESM3_ESM.xlsx-75_transcription-Unnamed_1
Genes (60): ZBTB10 INKA2 ZNF554 MED31 TSC22D2 SLC34A2 SOD3 CTH CEBPB RUNX1 SH3RF1 PAN3 RBMXL1 SLC25A38 KIAA0040 HDAC9 FAM107B SASH1 PPTC7 MACF1 E2F3 C8orf58 RNF182 ULK2 ISL1 IFIT1 TNK1 KMT5C DNM3 ANKRD35 ACACB DTX4 E2F2 TIMM29 MFHAS1 ZFTA SLC1A4 CYGB NOM1 CGN ZNF691 ZNF699 PPCDC PAG1 SGF29 RBMS1 ABL2 FOXA2 LETM2 PHACTR2 NUP153 EIF1AD HMGXB3 KCTD2 ZNF562 CDPF1 KBTBD2 DNAJA1 FHIP2A FGD6

Column: 41467_2026_76046_MOESM3_ESM.xlsx-268_transcription_translation-Unnamed_1
Genes (225): BLTP3A KLF6 TEX19 C12orf76 ANXA2R CREB5 FAM110C FZD2 KCTD14 EPHA2 PEAR1 BCL10 MAP3K14 BDNF CBX4 SESN2 PHLDA1 AUNIP SCN4A FBXO42 FUT1 PLK2 FGF21 ZBED2 ZNF331 MOCS1 HERPUD1 MAFF NFIL3 DDIT4 PRR5L NIP7 SPRY1 ELF3 GFOD1 DUSP14 EHD1 GPT2 ZNF30 SYNGR3 ARID3B TEF LIF RHOU RNF144B ZNF419 DUSP6 OSGIN1 COX19 PMAIP1 ZFP36L1 ARL4C NAXD SNPH NBPF1 KLHL9 ZNF426 MAP3K9 TSSK6 RRS1 PDGFB ATOSB NABP1 POLR1G IL21R IER3 CLCF1 CEBPG MCL1 ZNF319 CHRNB1 MEGF9 AP4B1 MYEOV UTP25 INAVA FOS MAT2A GCC1 HMOX1 DDX5 BAG3 IL1A PARS2 DUSP1 HS6ST1 TMCC1 TSC22D3 JDP2 KLF10 DTX2 PRX C19orf44 ERRFI1 SYNPO CSKMT CCND1 RHOB RNF122 BCL2L15 IRF2BPL ZNF133 ARRDC3 TBC1D8 C5AR1 ARL4D NEURL3 FOSL1 ZSWIM6 ZKSCAN4 IER2 WHAMM UBQLN2 CDC42EP2 ZBED3 HMGA2 ZNF773 ZNF517 ZFAND2A TMEM79 ZNF443 TIMM8A ANKRD1 RBM12 SLC43A1 BICD2 RIN2 MTRFR RASA2 GSE1 HIC2 WSB1 ZNF436 DDX31 RASSF9 ARFRP1 PNRC1 ADM2 CHAC1 MYC HSPA8 BCOR SERTAD1 GEMIN4 WEE1 TSC22D1 ZNF821 NOP16 ULBP1 TIFA EGR1 CRYBG2 FAM53B NUPR1 BCAR1 RGS16 UTP3 MAP2K3 OSR2 SACK1G MIDN NAB2 NUDT18 CCNJL CHKA CCDC174 ZSWIM4 RGS2 C1orf116 SMAD7 BRF2 PFKFB3 FGF18 SPRED2 PIK3IP1 NOCT BMF NEDD9 DLX3 TSLIG3A JUNB GPR3 SGK1 EGR2 ZBTB7A PPRC1 SPRY4 EIF4E SPSB2 PLK3 AMD1 ILDR1 PBX4 SPRY2 UBOX5 SOCS3 NHSL1 ZFP36 H3C4 FBXO32 TXNIP JMJD6 DUSP5 GRPEL2 DUSP4 PNP THAP3 SALL1 DDIT3 CXorf38 ZNF2 SYNJ2 NKRF TRIB1 TXNRD1 FHL2 KLLN CSRNP1 MRTFA INHBE PITX2 HDAC7 KCTD7 XBP1 SOWAHC

Column: 41467_2026_76046_MOESM3_ESM.xlsx-291_translation-Unnamed_1
Genes (258): KLF9 SUGP2 ATF7IP2 PDE9A ZNF620 PPP1R15A HSD17B4 IFT38 RBM43 CBFA2T2 FRMD4B TFB2M GTPBP4 HSPA2 ZSCAN32 JADE1 PRAG1 HS3ST6 TBX20 PABPC4 VPS13B DDB1 CEP19 DPYD PANK4 POLR2M WDR6 NUP133 PCF11 PLEKHF2 TOMM40L BYSL CCNA1 GARRE1 NASP ZNF780A PHOSPHO1 DGKD ARHGEF5 CSTF3 BBC3 UBAP2 DDX24 SEC23IP NBPF3 CORO7 DHX15 FUBP1 C1orf74 SF3B3 BAG6 COPG1 ZNF445 HSP90AB1 APOL6 KIFAP3 SLC24A1 LIAS HINT3 NPEPPS PLCG2 PRPF3 GAPVD1 EPM2AIP1 SESN3 TIGD2 CYFIP1 SMG9 LIMK2 VIM OTX1 POP1 TSEN15 RNF20 KIF20A EXOSC10 RBM28 RCHY1 TNFRSF10D COPB2 VAMP4 PHLDA2 CEP85 LIPH CARD6 IFRD1 ECD ZBTB14 PIP5K1A ZSWIM3 ATG14 TRIM21 MDM4 PRKAB2 MED17 PHF12 RBM15 EIF5 EPB41L2 RECQL MAP1S TJP2 PABPC1 PDP2 THRAP3 PHKA2 SKIC2 TTF2 TMEM167B SMAD5 POU6F1 ZNF606 ZNF639 CTNNA1 LIMCH1 POLR1C KRCC1 NCCRP1 TRIB3 XRCC5 PIK3C3 RNF146 INTS3 ICOSLG HNRNPA1L2 CTNNB1 NUP107 ATXN7L1 ZNF584 GAK WDR75 DCLRE1C C22orf39 ID3 HPS6 FLII DNA2 LTO1 PADI1 PRMT7 CSNK1G1 ZP3 MTHFD1L DDX11 KIFC1 ZNF211 RAB33B DDX3X ZNF184 USP43 DDX17 MSN CDK19 SFPQ EEF2 SOX2 ZNF555 TRUB1 CGGBP1 ZNF251 PASK TUBB4B AP3B1 RWDD2B EFTUD2 RBM12B POLR2B TBC1D2 AP2B1 C19orf25 KRT18 FAM167A GART ZNF786 EFNA3 ZNF425 TLNRD1 KANK2 MATR3 ZSCAN29 PWP2 ZNF181 IFT122 PFKM ELL ETV5 TMEM102 PARD6G MAFG MKRN2 ELP2 DHX57 YTHDF2 UTP14A MORN4 H2AC11 NDEL1 SEPSECS MTHFD1 LCP1 IPCEF1 IKZF5 RRM1 MVP MTHFD2 SCFD2 HTT INTS4 ZKSCAN2 HNRNPU CSRNP2 HES2 ASB7 UBAP2L ZKSCAN8 ZBTB25 MAD2L1BP ZNRF3 ELF1 MITF EZR STC2 DYNC1H1 TOB2 COX10 URB2 ZNF799 CDK5RAP2 PSMD1 HK2 ZNF391 H1-0 RNF41 XRN2 XDH SRRM1 VCP CLDN4 TRAK2 MFSD2A RBM6 MAGEE1 KIF21A ERCC5 LRRC8D WDR3 SAFB ZNF618 AHDC1 PTEN YRDC YPEL2 WASHC2C TCAF1 MAGEC1 TSHZ1 LURAP1L FAM120B

Column: 41467_2026_76046_MOESM6_ESM.xlsx-QARS_IP-MS_Untreated_nuclear-QARS_vs_IgG_control_IP-MS_in_nuclear-enriched_protein_extracts_in_untreated_condition_-_nuclear_QARS_interactome_in_bold
Genes (109): EMC4 RAB6A RDH11 COQ10B DPCD GPR107 UBR2 PPAT HCFC2 QRSL1 QSOX2 LGALS3BP LARS1 NDUFA7 EIF2D ITIH3 KRT4 RPL12 ZMYM1 DUSP12 ARHGAP29 RAN QARS1 SBDS PYCR2 MSANTD2 PPP4R1 ZMPSTE24 EPRS1 DUSP14 XIAP AIMP1 LCLAT1 SLC29A1 RAB8B CLPTM1L MMUT NELFB COX5A ACADM ANO10 XPNPEP3 RER1 METTL3 RANBP1 VRK3 PYCR1 BABAM2 ABCC1 PTGES2 RARS1 DARS1 GSR WDFY1 UBR7 METTL14 SDHB TRIP13 ASMTL BIRC2 SP100 EPS15L1 BCS1L EEF1E1 DECR2 HSDL2 ATP6AP1 PRDX5 ETFB ZDHHC5 DUT GLT8D1 GPX8 MAGED1 KIAA2013 BLZF1 TMED9 DAD1 MARS1 CDC42EP4 CCAR1 DNAJB4 SLC25A20 CDR2 TOMM5 C4A GPRIN1 AIMP2 GOLM2 CDIPT RNASEH2A FMNL1 NDUFB3 UQCC1 USO1 IARS1 HACL2 STEAP3 STAT2 ATP6AP2 UBLCP1 MBOAT2 RAB10 COX7A2L TMX3 PRDM10 TSLIG2 DIABLO MVD

Column: 41467_2026_76046_MOESM6_ESM.xlsx-QARS_IP-MS_Treated_nuclear-Unnamed_12
Genes (167): PCK2 GPRIN1 ARG1 GSS DUSP12 IGFBP6 CRKL VCL AIMP1 SLIRP GNG5 ARHGAP29 SMG8 PGD SHC1 CDSN PCID2 SERPINA12 CCAR1 ADISSP NCEH1 NDUFA7 XIAP PDAP1 GOLM2 BKGD KRT4 PPP4R1 GGH ARL2 APRT PPIA RANBP1 BAIAP2 DNAJB1 NUDT9 C4A ETFB GPT2 DAG1 IPO8 UQCC3 MTX3 DARS1 GPR107 PYCR1 RRM2 PSME2 ATP6AP1 ZMYM1 CIAO1 S100A7 ANXA5 RARS1 GSTK1 NDUFA8 NAP1L4 CDIPT CDR2 RAB8B DECR2 HSDL2 DIABLO ERP44 RPL12 SLF2 PPID GSDMA SRP54 ALDH9A1 VPS37B LGALS1 LDHB SDHB TXNDC5 MSANTD2 PGM3 EPS15L1 COQ10B EPRS1 QARS1 TBC1D15 LDHA LAMP1 AIMP2 RNASEH2A IARS1 LSM6 PMPCA SRXN1 MAGED1 FLG2 LGALS3BP PARK7 DUT MALT1 PFAS ATG3 USO1 NCCRP1 IST1 LONP2 METTL3 BLMH CFAP20 ITIH3 DNAJC3 DERPC KRT79 THBS3 FN3KRP HEXB PML KPRP UFD1 NEU2 ATP5F1E PYCR2 PPP5C BLZF1 NAE1 UCHL1 TARS1 ARF6 CDC42EP4 FKBP10 CFL1 UQCC2 CHTF8 MKKS GNS B3GAT3 SSR1 PBDC1 UMPS EEF1E1 LAMC1 PBK AKR1B1 TMEM205 OGA WDR81 BABAM2 ATP6AP2 PDCD10 NDUFB3 OXSR1 SFRP1 SYNJ2BP MMUT RHOB BZW1 DSC3 GRB2 ABCC1 YIPF4 KRT78 ECI2 BIRC2 SP100 ACADM ARMC9 LARS1 PPA1 COX7A2L PCMT1 MARS1
